Paper: PMC4400563
Gene lists read by software from the paper's tables and supplementary files (Rummagene). Names were converted to human gene symbols, whatever the organism studied; row order is not kept.

Column: sfs140.nxml--Gene
Caption: of only one exon. All primer sequences used in this study are listed in **Table 1**  Sequences of mouse primers used for real-time qPCRaGAPDHTRPM6NCCTRPV5Calbindin-D28KPVCLDN7CLDN8ENaCNHE3
Genes (7): CLDN7, CLDN8, GAPDH, SLC12A3, SLC9A3, TRPM6, TRPV5
